Source: Rummagene, which extracts columns of genes from supplementary tables. Genes are given as human symbols even where the study used another organism, and not in the table's order.

Genes (14): AMH AMHR2 AR BMP15 ESR1 ESR2 FSHB FSHR GDF9 LHB LHCGR PRL PRLR SOX3
Column: pcbi.1011020.s005.xlsx-S3_Table-Gene
Caption: **S3 Table**  Sequence variants in 14 reproduction-related genes identified by genotyping.(XLSX)  Click here for additional data file

Paper: PMC10138216
